Paper: PMC6491462
Source: Rummagene, which extracts columns of genes from supplementary tables. Genes are given as human symbols even where the study used another organism, and not in the table's order.

Column: Table_2.XLSX-工作表1-Unnamed_1
Caption: hpi were used as templates with primer pairs to amplify the corresponding target genes (**Supplementary Table 2**)  Correlation coefficients between RNA-seq analysis and q-RT PCR results were analyzed using the samples from the lymphocytes infected with strain 201 and the normal cell control  Click here for additional data file
Genes (23): CD14, LTBR, CXCL8, OSM, HCK, MCOLN1, SPP1, PLD2, SYK, IFI30, IRF5, CTSZ, SLC11A1, TICAM2, CTSD, IL23A, ATP6V0A1, F3, TLR8, CD40, CSF2, LIF, CTSK

Column: Table_2.XLSX-工作表2-Unnamed_2
Genes (28): CXCL8, LILRA6, AP1S1, CTSK, IL23A, CTSZ, SPP1, CSF2, NFKBIZ, TGFBI, CD40, HCK, SLC11A1, PLD2, TLR8, IFI30, LIF, MCOLN1, IRF5, CTSD, PLD1, TICAM2, F3, ATP6V0A1, LTBR, SYK, OSM, CD14

Column: Table_1.XLSX-工作表1-Unnamed_1
Caption: the RNA-seq data, primer pairs for 23 genes were designed for quantitative RT-PCR analysis (**Supplementary Table 1**)  Primers used for qRT-PCR  Click here for additional data file
Genes (17): OSM, SPP1, ATP6V0A1, PLD2, HCK, LTBR, CXCL8, MCOLN1, IFI30, CTSD, CD40, CTSZ, CTSK, SYK, CD14, CSF2, SLC11A1
